Gene lists read by software from the paper's tables and supplementary files (Rummagene). Names were converted to human gene symbols, whatever the organism studied; row order is not kept.

Genes (19): HERC5 LGALS3BP SLFN11 BRD4 CNP IRF7 CTR9 CH25H RNASEL SAMHD1 PAF1 CD74 TNFRSF10A MOV10 ISG15 IRF1 RTF1 SUN2 MX2
Column: v1.xml-Table_1-NAME

Genes (25): SLFN11 PAF1 TRIM14 TRIM21 TRIM26 HERC5 APOBEC3C CH25H IFITM1 SUN2 SAMHD1 CDKN1A IRF1 RSAD2 MX2 TRIM5 ISG15 APOBEC3F BST2 TRIM22 TRIM32 BRD4 EIF2AK2 IRF7 IFITM3
Column: v1.xml-Table_2-Unnamed_0

Paper: PMC4580491
